Paper: PMC10613467
Gene lists read by software from the paper's tables and supplementary files (Rummagene). Names were converted to human gene symbols, whatever the organism studied; row order is not kept.

Column: fonc-13-1226118.nxml--IHC_Gene
Caption: and other subtypes of breast cancer in immunohistochemistry and gene phenotype is shown in **Table 1**  Immunohistochemical and gene comparison of Claudin-low breast cancer and other subtypes of breast cancerClaudin3Claudin4Claudin7E-cadherinERPRHER2CK5CK8CK14CK17CK18CK19VimentinSNAI1SNAI2TWIST1TWIST2ZEB1ZEB2ALDH1CD44PD-L1Caveolin-1Galectin-1SMYD3CD24Ki-67GATA3EPCAMCD10
Genes (19): ERBB2, KRT14, TWIST2, EPCAM, ZEB1, CD24, CD44, TWIST1, KRT19, SMYD3, CD274, SNAI1, SNAI2, MME, GATA3, ALDH1A1, ZEB2, KRT8, KRT5
